Paper: PMC11687107
Source: Rummagene, which extracts columns of genes from supplementary tables. Genes are given as human symbols even where the study used another organism, and not in the table's order.

Column: 12967_2024_5997_MOESM3_ESM.xlsx-Sheet1-Exclusive_to_miRWalk
Genes (76): ACVR1, AGFG1, ANKRD18A, AOC3, ATXN1, BRD8, CACNA2D4, CBLN1, CCDC117, CENPK, CLEC5A, CLINT1, COL4A4, CUL3, CYFIP2, DDX53, ELP2, EPHA7, EPHB1, ERBB4, FAM13C, FAM78B, FBXL2, FER, GJC1, GPR26, HEPHL1, KCMF1, KIF26B, KRT2, LAMC2, LNPK, LRRC17, MAOB, MCUR1, MGAT4C, MSX2, MYT1L, NAV1, NCAM2, NDP, NETO2, NEUROD1, NOPCHAP1, NPTN, OR6B1, PLEKHA5, PLPPR4, PRICKLE3, PTCH1, PUS7L, PXN, RAD51B, RASA1, RCOR3, RMND5A, RNF19A, SETD9, SFMBT2, SNX3, SORL1, SRP72, STEAP2, TENT4B, TFEC, TMEM245, TMEM35A, TMIE, TMIGD3, TNIK, VIT, WEE1, ZBTB38, ZIK1, ZNF566, ZNF792

Column: 12967_2024_5997_MOESM3_ESM.xlsx-Sheet1-miRWalk_TargetScan
Genes (10): ANKRD29, CPEB1, CREB5, DICER1, MCTP1, POGK, SLC25A22, SOX5, TGIF1, VAMP2

Column: 12967_2024_5997_MOESM3_ESM.xlsx-Sheet1-Exclusive_to_TargetScan
Genes (653): ABCA1, ABCB7, ABI2, ACAP2, ACTB, ADAM12, ADAMTSL3, ADAR, ADGRA3, ADPGK, AGO3, AKAP11, AKAP12, ALG11, ALX1, AMOTL2, ANKIB1, ANKRD10, ANKRD13A, ANKRD13C, ANP32E, ANXA4, AP1G1, AP1S1, AP3D1, ARAP1, ARCN1, ARF3, ARF4, ARFIP1, ARHGAP21, ARHGAP31, ARHGEF3, ARID2, ARK2C, ARL10, ARPC1A, ARPC3, ASB15, ASH1L, ASH2L, ASPH, ASXL2, ATF2, ATG14, ATG3, ATP1B4, ATP6V0A1, ATP6V1B2, ATXN7L1, AVL9, AXL, AZIN1, BCL11B, BCL7A, BCLAF3, BDNF, BET1, BICD1, BLCAP, BLTP3B, BMAL1, BMF, BMPR1B, BPNT1, BRI3BP, BRIX1, BSCL2, BTAF1, C1GALT1, C2CD5, C2orf68, C2orf69, C6orf120, C9orf152, CAAP1, CALM1, CALM2, CAMK1D, CAND1, CAPRIN1, CAPZA1, CASK, CBL, CBX6, CBX8, CCDC149, CCNC, CCND1, CCSAP, CD2AP, CDK14, CDK4, CDK6, CDK8, CDK9, CELSR3, CEP44, CERS2, CERT1, CFDP1, CHSY1, CITED2, CLCN3, CLOCK, CLTC, CNKSR3, CNN3, CNNM2, CNOT1, COIL, COL25A1, CPED1, CPLX2, CPSF7, CREBL2, CRIM1, CRISPLD2, CSF1, CTBP2, CTNND2, CXCL11, CXCR4, CYB5B, DAAM1, DBNL, DBP, DCAF12L1, DDX17, DDX3X, DDX5, DGKE, DGKG, DGKH, DHX15, DIP2A, DLG1, DLG4, DNAJC30, DNAJC5, DNAL1, DONSON, DPM1, EAF1, ECM2, EDN1, EEF2K, EFNB2, EHMT2, EIF1AD, EIF1AX, EIF4E, EIF4E3, ELF1, ELOVL6, EML3, EML4, EMX2, ENTPD7, ENY2, EPB41L1, EPB41L2, EPC1, ERMP1, ETS1, EYA3, EYA4, FAF2, FAM107B, FAM168A, FAM168B, FAM91A1, FBXL20, FBXO22, FBXO30, FBXO33, FBXW7, FGD4, FLI1, FN1, FNDC3A, FOXD3, FOXP1, FRAS1, FRS2, FUBP1, FUBP3, FZD4, FZD7, G2E3, G3BP1, G3BP2, GADL1, GALNT4, GAN, GAREM1, GBA1, GBX2, GCFC2, GCH1, GCLC, GDF6, GIT1, GLCE, GLIS2, GLRA3, GLS, GLYR1, GMFB, GNAQ, GNE, GNPNAT1, GNPTAB, GOLPH3, GOSR1, GPR137C, GPR158, GPR6, GPR85, GPRIN3, GRK3, GTF2B, GUCY1A2, GUF1, GXYLT1, H3-3B, H3-5, HACE1, HAND2, HCN1, HECW2, HIC2, HIF1AN, HIGD1A, HIPK2, HIPK3, HIVEP2, HIVEP3, HMGCR, HMGN1, HNF4A, HNRNPA1, HNRNPA3, HNRNPK, HNRNPU, HOXB4, HOXC11, HS3ST3B1, HSP90B1, HSPB3, HSPD1, HSPE1, HYCC1, IGF1, IGFBP5, IL1RAPL1, IL6ST, IPMK, IPO8, IRS4, ISL2, ITGB1BP1, JARID2, JCAD, JUND, KANK4, KAT6B, KAT7, KCNA5, KCND3, KCNJ15, KCNJ2, KCTD10, KCTD13, KDM2B, KDM5C, KDSR, KHSRP, KIAA0040, KLF13, KLF4, KLHL15, KLHL26, KMT2E, KNOP1, KRAS, KTN1, LARP4, LCOR, LEF1, LETM1, LMBR1, LONRF3, LRATD1, LRRC57, LRRC8A, MAB21L1, MAGI2, MAML2, MAP1A, MAP3K1, MAP4K2, MAP4K3, MAPK1, MAPK3, MARCKS, MATR3, MBLAC2, MBTD1, MECOM, MED1, MED14, MEIS1, MEOX2, MET, METTL27, MGAT5, MICOS10, MIER1, MIMS2, MINDY2, MMD2, MNT, MOB1A, MOB3C, MOG, MON2, MPP7, MPZ, MR1, MRAS, MRTFB, MTMR12, MTSS1, MYEF2, MYLK, MYO18A, MYO1E, MYO9A, NAALADL1, NAALADL2, NAB1, NADK, NALF1, NAMPT, NANP, NAP1L5, NBEA, NCBP1, NCK2, NCOA3, NDFIP2, NDRG3, NECAB1, NECTIN3, NEDD4L, NETO1, NFATC2, NFATC3, NINJ1, NKAPD1, NMT2, NOL4L, NPAS3, NR4A3, NRCAM, NRP1, NRP2, NSD1, NSD3, NT5C2, NUCKS1, NUCLEOLIN, NUDT21, NXT2, OSBP, OSBPL7, OSBPL8, OSTF1, OTUD5, OTX2, PAFAH1B1, PALS1, PANK3, PAPOLG, PARVA, PAX5, PAX6, PDCD10, PDGFA, PDIK1L, PDRG1, PEA15, PEX2, PFKFB2, PGR, PHAX, PHF6, PHKG2, PHLPP2, PICALM, PIGF, PIK3C2A, PIP4K2B, PIP4P1, PLAG1, PLCG1, PLEKHO2, PLPPR4, PLXNA4, PNP, POC1B-GALNT4, POTEF, POTEG, POTEI, POTEM, PPM1H, PPM1L, PPP1R3B, PPP2R5A, PPP4R2, PPP4R3B, PREX1, PRKCI, PTPN1, PTPN2, PTPN4, PTPRS, PURB, PWWP3B, PXYLP1, PYGO2, QKI, QTMAN, RAB11FIP1, RAB5A, RABGAP1L, RACK1, RAD54L2, RALGAPA1, RAP1A, RAP1B, RARB, RBM26, RBM27, RBMXL1, RCAN3, RELCH, RETREG2, RFLNB, RFX3, RGP1, RICTOR, RIMOC1, RIMS4, RIT2, RNF111, RNF138, RNF14, RNF141, RNF145, RNF150, RNF157, RNF213, RNF44, RNGTT, ROR1, RORA, RRAGC, RRAGD, RRBP1, RSBN1, RSBN1L, RSPO3, RTN3, RUNX1, RYBP, SACK1A, SAFB2, SAMD8, SCD, SEC22C, SEC23B, SEC61A1, SEC62, SEC63, SELENOT, SEMA5A, SEMA6D, SETBP1, SF3B3, SFPQ, SFRP1, SGIP1, SH3BGRL, SH3BGRL3, SH3PXD2B, SIM2, SKIC8, SKIDA1, SLC10A7, SLC16A3, SLC23A2, SLC24A4, SLC25A19, SLC25A30, SLC25A36, SLC27A4, SLC2A13, SLC30A1, SLC30A9, SLC31A1, SLC35A3, SLC35B3, SLC35F1, SLC37A3, SLC38A2, SLC39A10, SLC39A9, SLC44A2, SLC45A4, SLC5A3, SLC67A2, SLC6A20, SLC71A1, SLC7A11, SLC7A2, SLC7A6, SLC8A1, SLC8A2, SMAD2, SMAP1, SMG1, SMG7, SNAI2, SNAP25, SOX9, SP1, SP2, SPATS2L, SPEG, SPRED1, SPTLC3, SRI, SRRM4, SRSF1, STAG2, STARD7, STK35, STK39, STUM, STX6, SULF1, SUZ12, SYN3, SYNCRIP, TAL1, TAOK3, TBC1D15, TBC1D5, TBX18, TCF23, TCF7L2, TECPR2, TEX30, TFE3, THAP12, THBS1, THRB, TIMP3, TKT, TLK2, TMEM120B, TMEM135, TMEM178A, TMEM200C, TMEM259, TMEM68, TMEM72, TMEM98, TMX1, TNKS2, TNPO1, TOMM70, TPM3, TRA2B, TRHDE, TRIM2, TRIM27, TRIM55, TRIP11, TSPAN9, TSPYL4, TTC3, TTC7B, TXLNG, UBE2QL1, UBE2R2, UBE4A, UBN2, UBQLN1, UBR5, UNC119B, VAMP4, VAPA, VASP, VEGFA, VEZF1, VKORC1L1, VMP1, VPS45, VPS53, WASF2, WASL, WDR12, WDR48, WDR6, WIPF2, WIPI2, WNK3, WNT3, WT1, XPO6, YES1, YPEL2, YRDC, YWHAQ, YWHAZ, ZBTB6, ZBTB8A, ZC2HC1C, ZC3HAV1, ZDHHC14, ZFHX4, ZFP36L1, ZFP36L2, ZFP91, ZIC4, ZMAT2, ZMAT3, ZMYND11, ZMYND8, ZNF146, ZNF148, ZNF217, ZNF24, ZNF26, ZNF280C, ZNF281, ZNF516, ZNF639, ZNF800, ZZZ3

Column: 12967_2024_5997_MOESM3_ESM.xlsx-Sheet1-TargetScan_DEG-down
Genes (29): ACER2, ARHGEF18, ATP6V1A, BSN, CHST11, EPB41L4B, G6PD, GAK, HELZ2, KLHL5, LASP1, MAPKBP1, MMD, MTX1, NR1H3, PTPRD, RAB43, SERP1, SLC35B4, SLC44A1, SOX6, SRSF9, SYT1, TAGLN2, TPK1, TRANK1, TSPAN4, TWF1, UST

Column: 12967_2024_5997_MOESM3_ESM.xlsx-Sheet1-Exclusive_to_DEG-down
Genes (94): ABCA13, ABI3BP, ACP5, AGER, ALS2CL, AMDHD2, ANXA2, ARHGAP30, ATP11C, B4GAT1, BMP1, C3, CD163L1, CDC42SE1, CDKL5, CPOX, CYP4F3, DHRS9, DLC1, EBI3, ECM1, EEIG1, EGR1, FAM81A, FSIP1, FUCA1, FUT2, GALNT10, GIPR, GOLGA8T, GPATCH3, HNRNPD, HOMEZ, HPS6, IFT52, IL32, INPP5D, ISY1-RAB43, ITGA3, ITGB2, KIRREL1, KLF8, LEMD1, LIPH, LOC728392, LUM, MAP3K3, MDFI, MFNG, MMP13, MMP2, NOS3, NOTCH2, OBSL1, PGLS, PIP4K2C, PLAU, PLEKHB2, PLEKHG2, PLXNB3, PRRG2, PSKH1, PUDP, RASA4B, RASSF5, RNF39, RNF40, RUNDC3A, SERPINA1, SLC16A13, SLC2A6, SLC35D1, SLC38A7, SLC52A1, SLC52A3, SLC67A1, SLITRK6, SMIM14, STAC3, STK36, SYNE3, TBC1D3K, TLCD3A, TMEM88, TMSB4X, TRAPPC14, TTLL3, VAMP7, VPS37B, WBP1L, WIZ, WNK4, YBEY, ZNF169
